Paper: PMC12596494
Source: Rummagene, which extracts columns of genes from supplementary tables. Genes are given as human symbols even where the study used another organism, and not in the table's order.

Column: gs-14-10-2114.nxml-Table_1-Gene
Genes (7): MSH6, TP53, TERT, NF2, NF1, CYLD, BCORL1
